Paper: PMC5334000
Gene lists read by software from the paper's tables and supplementary files (Rummagene). Names were converted to human gene symbols, whatever the organism studied; row order is not kept.

Column: mv-v23-39.nxml--Gene
Caption: Primers were designed using Primer3 combined with BLAST from NCBI (Bethesda, MD) and primers (**Table 1**)  PCR primers designed for LCM-RT–PCRNID1NID2HSPG2LAMA3KERAKRT12KRT3ACTB
Genes (8): ACTB HSPG2 KERA KRT12 KRT3 LAMA3 NID1 NID2
